Paper: PMC8807552 (part 3 of 8)
Source: Rummagene, which extracts columns of genes from supplementary tables. Genes are given as human symbols even where the study used another organism, and not in the table's order.

Column: Table5.XLSX-附表3-Unnamed_42
Caption: Click here for additional data file
Genes (182): ACP5, ADAM17, AKR1B1, ALB, ALOX5, ANGPT1, ANXA1, APOH, BACE1, BDKRB1, BDKRB2, BLK, BMP6, BTK, C4A, C5AR1, CALCA, CASP1, CASP10, CAT, CCL2, CCL3, CCL5, CCR1, CCR2, CCR5, CD19, CD28, CD4, CD40LG, CD44, CD79A, CD80, CD86, CELA1, CHI3L1, COL2A1, COMP, CR1, CSF1, CSF1R, CSF2, CTSB, CTSL, CX3CL1, CX3CR1, CXCL1, CXCL10, CXCL12, CXCL5, CXCL8, CXCR3, CXCR4, CXCR5, DHFR, DHODH, ELANE, ESRRA, FAS, FASLG, FBN1, FCGR2A, FCGR2B, FCGR3A, FCRL3, FLT1, FOS, FOXP3, FSTL1, G6PD, GNAQ, GPI, GZMB, HFE, HLA-DRA, HMGB1, HMGCR, HSPA5, HSPD1, HTRA1, ICAM1, IFNB1, IL12A, IL13, IL15, IL18, IL18BP, IL1A, IL1RN, IL2, IL21, IL23A, IL23R, IL4, IL6R, IL6ST, IL7, INS, IRAK1, ITGA4, ITGAL, ITGAM, ITGAV, ITGB2, JUN, LRRK2, LTF, MAPK14, MAPK8, MEFV, MMP1, MMP12, MMP13, MMP14, MMP9, MPO, MTHFR, NFKB1, NLRP1, NLRP3, NPSR1, NR4A2, P2RX7, PADI2, PDCD1, PDE4B, PDE4D, PIK3CD, PIK3CG, PLA2G1B, PLA2G2A, PRKCB, PRKCD, PSMB9, PTGS2, PTH, RASGRP1, REL, RELB, RELN, RIPK1, ROCK2, S100A12, S100A8, S100A9, S1PR1, SAA1, SELE, SGPL1, SIRT1, SLC11A1, STAT1, STAT3, SYK, TAP2, TEK, TF, TFRC, TGFB1, TGFB2, TGFB3, TIMP1, TLR1, TLR2, TLR9, TNFAIP3, TNFAIP6, TNFRSF11A, TNFRSF13C, TNFRSF1B, TNFSF11, TNFSF12, TNFSF13, TNFSF13B, TNIP1, TRAF1, TSPO, TTR, VCAM1, VDR, VEGFA, WAS

Column: Table5.XLSX-附表3-Unnamed_43
Caption: Click here for additional data file
Genes (195): ACP5, ADAM17, AKR1B1, ALB, ANGPT1, ANKRD55, ANXA1, APOH, BDKRB1, BGLAP, BLK, BST1, BTK, C4B, C5, C5AR1, CALCA, CARD8, CASP1, CCL2, CCL20, CCL3, CCL5, CCR1, CCR2, CCR5, CCR6, CD19, CD28, CD4, CD40, CD40LG, CD44, CD79A, CD80, COL2A1, COMP, CR1, CSF1, CSF1R, CSF2, CSF3, CTSK, CX3CL1, CXCL1, CXCL10, CXCL2, CXCL6, CXCR3, CXCR4, CXCR5, DEK, DHODH, EBP, ELANE, FAS, FASLG, FCGR2B, FCRL3, FLT1, FOS, FOXP3, FRZB, G6PD, GNAQ, GPI, HAS1, HFE, HLA-C, HLA-DMA, HLA-DMB, HLA-DPB1, HLA-DRA, HMGB1, HMGCR, HP, HSPB1, HSPD1, ICAM1, IFNB1, IL12A, IL12B, IL13, IL15, IL17RA, IL18, IL18R1, IL1A, IL1R1, IL1R2, IL1RN, IL2, IL21, IL22, IL22RA1, IL23A, IL23R, IL37, IL4, IL6R, IL6ST, IL7, INS, IRAK1, ITGA4, ITGAM, ITGAV, ITGB2, LRRK2, LTF, MACIR, MAFB, MAP3K8, MAPK14, MAPK8, MCL1, MEFV, MMP1, MMP12, MMP14, MMP7, MMP8, MMP9, MPO, MTHFR, NFKB1, NLRP3, NOS2, NPSR1, OPRD1, OSM, P2RX7, PADI2, PDCD1, PDE4B, PDE4D, PIK3CG, PLA2G1B, PNP, PPARA, PRKCB, PRKCD, PTGS2, PTH, RASGRP1, REL, RELB, RELN, ROCK2, S100A12, S100A8, S100A9, S1PR1, SAA1, SELE, SELL, SERPINH1, SIRT1, SLC11A1, SLC19A1, SRF, STAT1, STAT3, SYK, TAGAP, TAP2, TEK, TF, TFRC, TGFB1, TGFB2, TGFB3, TIMP1, TIMP2, TINAGL1, TLR1, TLR2, TLR4, TLR9, TNFAIP3, TNFRSF11A, TNFRSF11B, TNFRSF1B, TNFSF11, TNFSF12, TNFSF13B, TNIP1, TRAF1, TXNRD1, TYR, VCAM1, VDR, VEGFA, WAS, XDH

Column: Table5.XLSX-附表3-Unnamed_44
Caption: Click here for additional data file
Genes (185): ABCG2, ADAM17, ALB, ALOX5, ANGPT1, ANKH, ANXA1, APOH, BACE1, BDKRB1, BDKRB2, BLK, BMP6, BST1, BTK, BTNL2, C4B, C5, C5AR1, CALCA, CARD8, CCL2, CCL20, CCL3, CCL5, CCR1, CCR2, CCR6, CD19, CD28, CD36, CD4, CD40, CD40LG, CD44, CD79A, CD80, CD86, CDH11, CHI3L1, COL2A1, COMP, CR1, CSF1, CSF1R, CSF2, CSF3, CTSB, CTSL, CX3CL1, CX3CR1, CXCL10, CXCL12, CXCL2, CXCL5, CXCL6, CXCL8, CXCR3, CXCR4, DHODH, EBP, ELANE, FASLG, FCGR2A, FCGR2B, FCGR3B, FCRL3, FLT1, FOS, FOXP3, FRZB, G6PD, GPI, HFE, HLA-A, HLA-C, HLA-DMB, HLA-DPB1, HMGB1, HP, HSPB1, HTRA1, ICAM1, IL11, IL12A, IL12B, IL13, IL15, IL17RA, IL18, IL18BP, IL18R1, IL1A, IL1R1, IL2, IL21, IL23A, IL23R, IL33, IL4, IL6R, IL6ST, INS, ITGAL, ITGAV, ITGB2, JAM3, JUN, LTF, MAFB, MAPK12, MAPK14, MAPK8, MCL1, MEFV, MMP12, MMP13, MMP9, MPO, MTHFR, MUC1, NFKB1, NFKBIA, NLRP12, NLRP3, NOS2, NPSR1, P2RX7, PADI2, PDCD1, PDE4D, PIK3CG, PLA2G1B, PNP, PRKCB, PRKCD, PRTN3, PSMB9, PTGS2, RASGRP1, RELB, RELN, RIPK1, ROCK2, S100A12, S100A8, S100A9, SAA1, SELE, SH2D1A, SIRT1, SLC11A1, SRF, STAT1, STAT3, SYK, SYVN1, TAT, TEK, TF, TFRC, TGFB1, TGFB2, TGFB3, TIMP1, TINAG, TINAGL1, TLR1, TLR2, TLR4, TLR9, TNFAIP3, TNFRSF11A, TNFRSF11B, TNFRSF1B, TNFSF11, TNFSF13B, TNIP1, TRAF1, TSPO, TTR, VCAM1, VDR, VEGFA, XDH

Column: Table5.XLSX-附表3-Unnamed_45
Caption: Click here for additional data file
Genes (187): ACP5, ADAM17, AKR1B1, ALOX5, ANXA1, APOH, BACE1, BDKRB2, BGLAP, BMP6, BST1, BTK, BTNL2, C4A, C5, C5AR1, CALCA, CARD8, CASP10, CAT, CCL2, CCL20, CCL3, CCL5, CCN6, CCR1, CCR2, CCR5, CD28, CD36, CD4, CD40, CD40LG, CD44, CD80, CD86, CHI3L1, COMP, CR1, CR2, CSF1, CSF1R, CSF2, CTSG, CTSK, CTSS, CX3CR1, CXCL1, CXCL10, CXCL2, CXCL6, CXCL8, CXCR4, CXCR5, DHFR, DHODH, ERAP1, FAS, FASLG, FBN1, FCGR2A, FCGR2B, FCGR3B, FCRL3, FLT1, FOXP3, FSTL1, GNAQ, GPI, GZMB, HFE, HLA-A, HLA-C, HLA-DMA, HLA-DMB, HLA-DOA, HLA-DPB1, HLA-DRA, HMGB1, HP, HSPA5, HSPB1, HSPD1, ICAM1, IFNB1, IL11, IL12A, IL12B, IL13, IL15, IL18, IL18R1, IL1A, IL1R1, IL2, IL21, IL23A, IL33, IL37, IL4, IL6R, IL6ST, INS, IRAK1, ITGAL, ITGAM, ITGB2, JAM3, JUN, KLRK1, LRRK2, LTBR, LTF, MAFB, MAPK14, MEFV, MMP1, MMP12, MMP13, MMP2, MMP7, MMP8, MMP9, MPO, MTHFR, MUC1, NFKB1, NFKBIA, NLRP12, NLRP3, NOS2, OSM, P2RX7, PADI2, PDCD1, PDE4B, PDE4D, PIK3CD, PIK3CG, PRKCB, PRKCD, PSMB9, PTGDR, PTGS2, PTH, REL, RELN, RIPK1, ROCK2, S100A12, S100A8, S100A9, SAA1, SERPINH1, SIRT1, SLC11A1, STAT1, STAT3, STEAP4, SYK, SYVN1, TEK, TF, TFRC, TGFB1, TGFB2, TGFB3, TIMP1, TINAG, TLR1, TLR2, TLR9, TNFRSF11A, TNFRSF11B, TNFSF11, TNFSF13, TNFSF13B, TNIP1, TRAF1, TSPO, TTR, TYR, VDR, VEGFA, WAS, XDH, ZNF627

Column: Table5.XLSX-附表3-Unnamed_46
Caption: Click here for additional data file
Genes (190): ADAM17, AKR1B1, ALB, ANGPT1, ANXA1, APOH, BDKRB1, BDKRB2, BGLAP, BMP6, BTK, BTNL2, C4A, C5AR1, CALCA, CARD8, CAT, CCL2, CCL20, CCL3, CCL5, CCR1, CCR2, CCR6, CCRL2, CD19, CD28, CD36, CD4, CD40, CD40LG, CD44, CD79A, CD80, CD86, CHI3L1, COL2A1, COMP, CR1, CSF1, CSF1R, CSF2, CTSF, CTSG, CTSL, CX3CL1, CX3CR1, CXCL1, CXCL10, CXCL12, CXCL5, CXCL6, CXCR3, CXCR4, DHODH, ELANE, FAS, FASLG, FBN1, FCGR2A, FCGR3A, FCRL3, FLT1, FOS, FOXP3, FSTL1, G6PD, GNAQ, GPI, HAPLN1, HLA-A, HLA-DMB, HLA-DOA, HLA-DPB1, HLA-DRA, HMGB1, HMGCR, HSPA5, HSPB1, HSPD1, ICAM1, IFNB1, IL11, IL12A, IL12B, IL13, IL15, IL16, IL18, IL18R1, IL19, IL1A, IL1R1, IL2, IL22, IL23A, IL23R, IL33, IL4, IL6R, IL6ST, INS, ITGA4, ITGAV, ITGB2, JUN, LRRK2, LTBR, LTF, MACIR, MAP3K8, MAPK12, MAPK14, MAPK8, MCL1, MEFV, MMP1, MMP12, MMP13, MMP14, MMP8, MMP9, MTHFR, MUC1, MVK, NFKB1, NFKBIA, NLRP3, NPSR1, OSM, P2RX7, PDE4B, PDE4D, PIK3CD, PIK3CG, PLA2G2A, PPARA, PPP1CB, PRKCB, PRKCD, PRTN3, PSMB9, PTGDR, PTGS2, PTH, RASGRP1, REL, RELB, RELN, RIPK1, ROCK2, S100A12, S100A8, S100A9, S1PR1, SAA1, SELE, SFTPD, SH2D1A, SIGLEC1, SIRT1, SLC11A1, SPP1, SRF, STAT3, SYK, TDRD7, TEK, TF, TFRC, TGFB1, TGFB2, TGFB3, TIMP1, TIMP2, TLR2, TLR9, TNFAIP3, TNFRSF11A, TNFRSF11B, TNFRSF1B, TNFSF12, TNFSF13B, TNIP1, TRAF1, TSPO, TYR, VCAM1, VEGFA, XDH

Column: Table5.XLSX-附表3-Unnamed_47
Caption: Click here for additional data file
Genes (182): ACP5, ADAM17, ADAMTS4, ALB, ALOX5, ANGPT1, ANXA1, APOH, BDKRB1, BGLAP, BLK, BMP6, BST1, BTK, BTNL2, C5AR1, CALCA, CARD8, CASP1, CAT, CCL2, CCL20, CCL3, CCL5, CCN6, CCR1, CCR2, CCR6, CD19, CD28, CD36, CD4, CD40, CD40LG, CD79A, CD80, CD86, CILP, COL2A1, CPT2, CR1, CR2, CSF1, CSF1R, CSF2, CTSS, CX3CL1, CX3CR1, CXCL10, CXCL12, CXCL2, CXCL6, CXCR3, CXCR4, DDX39B, ELANE, ERAP1, ESRRA, FAS, FASLG, FBN1, FCGR2A, FCGR2B, FCRL3, FLT1, FOS, FOXP3, G6PD, GPI, GZMB, HFE, HLA-A, HLA-C, HLA-DMB, HLA-DPB1, HLA-DRA, HMGB1, HMGCR, HSPA5, HSPB1, HSPD1, ICAM1, IFNB1, IL11, IL12A, IL12B, IL13, IL15, IL18BP, IL18R1, IL19, IL1A, IL1R1, IL2, IL23A, IL23R, IL33, IL4, IL6R, IL6ST, IL7, INS, ITGA4, ITGAL, ITGAM, ITGAV, ITGB2, JUN, KLRK1, LTF, MAFB, MAPK14, MAPK8, MBL2, MCL1, MEFV, MICB, MMP13, MMP7, MMP8, MMP9, MTHFR, NFKB1, NFKBIA, NLRP3, NOS2, NPSR1, OPRD1, PDCD1, PDE4D, PIK3CD, PIK3CG, PLA2G1B, PLA2G2A, PPARA, PRKCD, PTGDR, PTGS2, PTH, REL, RELN, RIPK1, ROCK2, S100A12, S100A8, S100A9, SAA1, SELE, SELL, SERPINH1, SH2D1A, SIRT1, SLC11A1, SLC19A1, SPP1, SRF, STAT1, STAT3, SYK, TAT, TDRD6, TDRD7, TEK, TGFB1, TGFB2, TIMP1, TIMP2, TLR2, TLR9, TNFAIP6, TNFRSF11A, TNFSF11, TNFSF12, TNFSF13, TNFSF13B, TNIP1, TRAF1, TSPO, TYR, VCAM1, VEGFA, WAS

Column: Table5.XLSX-附表3-Unnamed_48
Caption: Click here for additional data file
Genes (180): ACAN, ACP5, ADAM17, AKR1B1, ALOX5, ANGPT1, ANXA1, BDKRB1, BDKRB2, BGLAP, BMP6, BST1, BTK, C4A, C5, C5AR1, CALCA, CARD8, CASP10, CAT, CCL20, CCL3, CCL5, CCR2, CCRL2, CD19, CD28, CD36, CD40, CD40LG, CD44, CD79A, CD80, CD86, CHI3L1, COMP, CR2, CSF1, CSF2, CTSB, CTSF, CTSG, CTSS, CX3CL1, CX3CR1, CXCL1, CXCL10, CXCL12, CXCR3, CXCR4, DHFR, ELANE, ERAP1, FAS, FASLG, FBN1, FCGR2A, FCGR2B, FCRL3, FOLR2, FOS, FOXP3, G6PD, HLA-A, HLA-C, HLA-DMB, HLA-DPB1, HLA-DRA, HMGB1, HMGCR, HSPA5, HSPB1, HSPD1, HTRA1, ICAM1, IFNB1, IL11, IL12A, IL12B, IL13, IL15, IL16, IL18R1, IL1A, IL1R1, IL1R2, IL2, IL21, IL23A, IL23R, IL33, IL4, IL6R, IL6ST, IL7, INS, ITGA4, ITGAL, ITGAM, ITGAV, ITGB2, JAM3, LRRK2, LTBR, LTF, MACIR, MAFB, MAPK12, MAPK14, MAPK8, MBL2, MEFV, MICB, MMP1, MMP13, MMP14, MMP2, MMP8, MMP9, MPO, MUC1, NFKBIA, NLRP12, NLRP3, P2RX7, PADI2, PDCD1, PDE4B, PIK3CD, PIK3CG, PLA2G1B, PLA2G2A, PNP, PPARA, PPP1CC, PRKCB, PRKCD, PRTN3, PTGS2, PTH, RAG2, RASGRP1, RELN, RIPK1, S100A12, S100A8, S100A9, S1PR1, SAA1, SIRT1, SLC11A1, SLC19A1, SPP1, SRF, STAT1, STAT3, SYK, TAP2, TDRD1, TEK, TFRC, TGFB1, TGFB2, TGFB3, TIMP1, TIMP2, TLR2, TNFAIP3, TNFRSF11A, TNFRSF1B, TNFSF13, TNFSF13B, TNIP1, TRAF1, TSPO, TYR, VDR, VEGFA, WAS, XDH

Column: Table5.XLSX-附表3-Unnamed_49
Caption: Click here for additional data file
Genes (184): AAK1, ABCG2, ACAN, ADAM17, ALB, ALOX5, ANGPT1, ANXA1, APOH, BACE1, BDKRB1, BGLAP, BLK, BMP6, BST1, BTK, BTNL2, C4A, C4B, C5, C5AR1, CARD8, CASP1, CAT, CCL3, CCL5, CCN6, CCR1, CCR2, CCR5, CCR6, CD28, CD4, CD40, CD40LG, CD44, CD69, CD80, CD86, CHI3L1, COMP, CR1, CSF1, CSF1R, CSF2, CSF3, CTSB, CTSF, CTSG, CTSL, CX3CL1, CX3CR1, CXCL1, CXCL10, CXCL12, CXCL2, CXCL5, CXCL6, CXCR3, CXCR4, DDX25, DDX39B, DHFR, ENO1, ERAP1, FAS, FASLG, FCGR2B, FCGR3A, FCRL3, FOS, FOXP3, GPI, HLA-A, HLA-DMB, HLA-DOA, HLA-DPB1, HLA-DRA, HMGB1, HMGCR, HP, HSPD1, HTRA1, ICAM1, IFNB1, IL11, IL12A, IL13, IL15, IL16, IL18R1, IL19, IL1A, IL1R1, IL2, IL21, IL22, IL23A, IL23R, IL4, IL6R, IL6ST, IL7, IRAK1, ITGA4, ITGAM, ITGAV, ITGB2, JAM3, KLRK1, LRRK2, LTBR, LTF, MACIR, MAP3K8, MAPK14, MAPK8, MBL2, MEFV, MMP14, MMP9, MPO, NFKB1, NFKBIA, NLRP12, NLRP3, NPSR1, NR3C1, NR4A2, OPRD1, OSM, P2RX7, PADI2, PDCD1, PDE4D, PIK3CD, PLA2G1B, PPARA, PRKCB, PRKCD, PRTN3, PSMB9, PTGDR, PTGS2, PTH, RELB, RELN, RIPK1, S100A12, S100A8, S100A9, S1PR1, SELL, SERPINH1, SFTPD, SIRT1, SLC11A1, SPP1, SRF, STAT1, STAT3, SYK, TEK, TFRC, TGFB1, TGFB2, TIMP1, TIMP2, TLR2, TLR9, TNFAIP3, TNFAIP6, TNFRSF11A, TNFRSF11B, TNFRSF13C, TNFRSF1B, TNFSF11, TNFSF13, TNIP1, TRAF1, VCAM1, VDR, VEGFA, XDH

Column: Table5.XLSX-附表3-Unnamed_50
Caption: Click here for additional data file
Genes (179): ABCG2, ACAN, ADAM17, ADAMTS4, ALOX5, ANGPT1, ANXA1, ANXA5, APOH, BACE1, BLK, BMP6, BST1, BTNL2, C5, C5AR1, CALCA, CASP10, CAT, CCL20, CCL3, CCR1, CCR2, CCR5, CCR6, CCRL2, CD19, CD28, CD36, CD40, CD40LG, CD44, CD80, CD86, CDH11, CELA1, CILP, COL2A1, COMP, CR1, CSF1, CSF1R, CSF2, CSF3, CTSB, CTSG, CTSK, CTSS, CX3CL1, CX3CR1, CXCL1, CXCL10, CXCL5, CXCL6, CXCR3, CXCR4, CXCR5, DHFR, DHODH, ELANE, ERAP1, FAS, FASLG, FCGR2A, FCGR2B, FCGR3B, FCRL3, FLT1, FOXP3, HAPLN1, HFE, HLA-C, HLA-DMB, HLA-DOA, HLA-DPB1, HMGB1, HMGCR, HSPA5, HSPD1, IFNB1, IL12B, IL13, IL15, IL1A, IL1R1, IL2, IL21, IL23A, IL23R, IL33, IL4, IL6R, IL6ST, IL7, IRAK1, ITGAM, ITGAV, ITGB2, JAM3, LRRK2, LTBR, LTF, MACIR, MAFB, MAP3K8, MAPK12, MAPK14, MEFV, MMP1, MMP14, MMP2, MMP8, MMP9, MTHFR, NFKB1, NFKBIA, NLRP3, NR3C1, NR4A2, OSM, PADI2, PDE4D, PIK3CD, PIK3CG, PIWIL1, PLA2G1B, PLA2G2A, PNP, PPARA, PRKCB, PTGDR, PTGS2, PTH, RAG2, REL, RELB, RELN, RIPK1, ROCK2, S100A12, S100A8, S100A9, S1PR1, SAA1, SERPINH1, SFTPD, SH2D1A, SIRT1, SLC11A1, SPP1, SRF, STAT1, STAT3, SYVN1, TEK, TF, TFRC, TGFB1, TGFB2, TGFB3, TIMP1, TLR2, TLR9, TNFAIP3, TNFAIP6, TNFRSF11A, TNFRSF13C, TNFSF11, TNFSF12, TNFSF13, TNFSF13B, TNIP1, TRAF1, TSPO, TTR, VCAM1, VDR, VEGFA, XDH

Column: Table5.XLSX-附表3-Unnamed_51
Caption: Click here for additional data file
Genes (168): ABCG2, ADAM17, ALB, ALOX5, ANGPT1, ANXA1, APOH, ATIC, BACE1, BDKRB2, BGLAP, BTK, BTNL2, C4A, C4B, C5, CARD8, CAT, CCL3, CCL5, CCN6, CCR1, CCR2, CCR6, CCRL2, CD19, CD28, CD36, CD4, CD40, CD40LG, CD44, CD80, CD86, CHI3L1, COL2A1, CSF1, CSF2, CTSG, CTSK, CTSL, CX3CL1, CX3CR1, CXCL10, CXCL12, CXCL6, CXCR4, DDX39B, ELANE, ERAP1, ESRRA, FAS, FASLG, FBN1, FCGR2A, FCGR2B, FCGR3A, FCRL3, FLT1, FOS, FOXP3, GPI, HAS1, HFE, HLA-A, HLA-DOA, HLA-DPB1, HLA-DRA, HMGB1, HSPA5, HSPD1, ICAM1, IFNB1, IL11, IL12A, IL12B, IL13, IL15, IL16, IL1A, IL1R1, IL2, IL23A, IL23R, IL33, IL37, IL4, IL6R, IL6ST, IL7, INS, IRAK1, ITGAM, ITGAV, ITGB2, JAM3, JUN, KLRK1, LTF, MAPK12, MAPK14, MBL2, MEFV, MMP1, MMP12, MMP13, MMP14, MMP2, MMP7, MMP8, MMP9, MTHFR, MVK, NFKB1, NFKBIA, NLRP3, NPSR1, NR3C1, OPRD1, OSM, P2RX7, PADI2, PDE4D, PIK3CD, PIK3CG, PIWIL2, PLA2G1B, PNP, PRKCB, PRKCD, PRTN3, PTGDR, PTH, RASGRP1, RELB, RELN, ROCK2, S100A12, S100A9, S1PR1, SAA1, SELE, SELL, SERPINH1, SFTPD, SGPL1, SH2D1A, SIRT1, SLC11A1, SYK, TEK, TF, TFRC, TGFB2, TIMP1, TIMP2, TLR2, TLR9, TNFAIP3, TNFAIP6, TNFRSF11A, TNFRSF11B, TNFRSF13C, TRAF1, TSPO, VCAM1, VEGFA, WAS

Column: Table5.XLSX-附表3-Unnamed_52
Caption: Click here for additional data file
Genes (169): ABCG2, ADAM17, AKR1B1, ALOX5, ANGPT1, ANXA1, BDKRB2, BLK, BMP6, BST1, BTK, C4A, C5, C5AR1, CALCA, CARD8, CASP10, CAT, CCL3, CCL5, CCN6, CCR1, CCR2, CCR5, CCR6, CD19, CD28, CD4, CD40, CD40LG, CD44, CD69, CD79A, CD80, CD86, COL2A1, CR1, CSF2, CTSB, CTSG, CTSS, CX3CL1, CX3CR1, CXCL1, CXCL10, CXCL12, CXCL2, CXCL5, CXCL6, CXCR3, CXCR4, FAS, FASLG, FCGR2A, FCGR2B, FCGR3A, FCGR3B, FLT1, FOS, FOXP3, G6PD, GNAQ, HFE, HLA-A, HLA-C, HLA-DMB, HLA-DPB1, HLA-DRA, HMGB1, HSPA5, HSPB1, HSPD1, ICAM1, IFNB1, IL11, IL12A, IL13, IL15, IL16, IL17RA, IL18R1, IL1A, IL1R1, IL1RAPL2, IL21, IL23A, IL23R, IL33, IL4, IL6R, IL6ST, IL7, INS, IRAK1, ITGA4, ITGAL, ITGAM, ITGB2, JUN, LRRK2, LTB, LTF, MAEL, MAFB, MAP3K8, MAPK12, MAPK14, MAPK8, MEFV, MICB, MMP13, MMP14, MMP9, MPO, MTHFR, NFKB1, NFKBIA, NLRP3, NOS2, NR4A2, PADI2, PDCD1, PDE4B, PDE4D, PIK3CG, PRG4, PRKCD, PRTN3, PTGS2, PTH, REL, RIPK1, ROCK2, S100A12, S100A9, SELE, SELL, SERPINH1, SFTPD, SGPL1, SIRT1, SLC11A1, SRF, STAT1, STAT3, STEAP4, SYK, TAP2, TEK, TF, TFRC, TGFB1, TGFB2, TGFB3, TIMP1, TLR2, TLR9, TNFAIP3, TNFRSF11A, TNFRSF11B, TNFRSF13C, TNFSF12, TNFSF13B, TNIP1, TRAF1, TXNRD1, VCAM1, VDR, VEGFA

Column: Table5.XLSX-附表3-Unnamed_53
Caption: Click here for additional data file
Genes (175): ACAN, ADAM17, AKR1B1, ALOX5, ANGPT1, ANXA1, ANXA5, APOH, BDKRB2, BLK, BST1, BTK, BTLA, BTNL2, C4B, C5AR1, CALCA, CASP1, CAT, CCL3, CCN6, CCR1, CCR2, CCR5, CCR6, CCRL2, CD19, CD28, CD36, CD4, CD40, CD40LG, CD44, CD80, CD86, CHI3L1, COMP, CPT2, CR1, CSF1, CSF1R, CSF2, CSF2RA, CSF3, CTSB, CTSG, CTSK, CTSL, CTSS, CX3CL1, CX3CR1, CXCL1, CXCL10, CXCL12, CXCL5, CXCR4, CXCR5, DEK, DHODH, ELANE, FAS, FASLG, FBN1, FCGR2A, FCGR2B, FCGR3B, FCRL3, FLT1, FOXP3, FRZB, GNAQ, GPI, HFE, HLA-A, HLA-DMA, HLA-DMB, HLA-DOA, HLA-DRA, HMGB1, HMGCR, HP, HSPA5, HSPD1, HTRA1, ICAM1, IL11, IL12A, IL12B, IL13, IL1A, IL1R1, IL1R2, IL2, IL21, IL23R, IL4, IL6ST, IL7, INS, ITGA4, ITGAL, ITGAM, ITGAV, ITGB2, JAM3, JUN, LRRK2, LTB, LTF, MACIR, MAPK14, MCL1, MEFV, MICB, MMP12, MMP13, MMP14, MMP8, MMP9, MPO, NFKB1, NFKBIA, NLRP3, NOS2, NR4A2, OSM, PDCD1, PDE4D, PIK3CD, PIK3CG, PLA2G1B, PLA2G2A, PNP, PPARA, PPP1CB, PRKCB, PRKCD, PRTN3, PTGS2, PTH, RAG2, RASGRP1, RELB, RELN, RIPK1, ROCK2, S100A12, S100A9, S1PR1, SAA1, SELL, SFTPD, SIRT1, SLC11A1, SPP1, STAT3, TEK, TF, TGFB1, TGFB2, TGFB3, TIMP1, TIMP2, TLR1, TLR2, TNFAIP3, TNFRSF11A, TNFRSF11B, TNFSF13, TNIP1, TRAF1, TTR, VCAM1, VDR, VEGFA

Column: Table5.XLSX-附表3-Unnamed_54
Caption: Click here for additional data file
Genes (167): ADAM17, ALB, ALOX5, ANGPT1, ANXA1, BDKRB1, BDKRB2, BLK, BMP6, BST1, BTK, BTNL2, C5, C5AR1, CALCA, CARD8, CASP1, CCL20, CCL3, CCL5, CCN6, CCR1, CCR2, CCR6, CD19, CD28, CD36, CD4, CD40, CD40LG, CD79A, CD80, CD86, COMP, CR1, CR2, CSF1, CSF1R, CSF3, CTSB, CTSG, CTSL, CX3CL1, CXCL10, CXCL12, CXCL6, CXCR3, CXCR4, CXCR5, DDX39B, DHODH, ELANE, ERAP1, ESRRA, FASLG, FCGR3A, FCRL3, FLT1, FOLR2, FOS, FOXP3, GPI, HLA-A, HLA-C, HLA-DMB, HLA-DOA, HLA-DRA, HLA-DRB5, HMGB1, HMGCR, HSPA5, HSPB1, HSPD1, ICAM1, IFNB1, IL11, IL12A, IL12B, IL13, IL15, IL18R1, IL1A, IL1R1, IL1R2, IL2, IL21, IL23A, IL23R, IL32, IL37, IL4, IL6R, IL6ST, IL7, INS, IRAK1, ITGAM, ITGAV, ITGB2, JAM3, JUN, LRRK2, LTF, MAFB, MAP3K8, MAPK14, MAPK8, MEFV, MMP14, MMP2, MMP8, MMP9, MTHFR, MUC1, NFKB1, NFKBIA, NLRP3, NR3C1, OSM, P2RX7, PADI2, PDCD1, PDE4B, PDE4D, PIK3CD, PIK3CG, PLA2G1B, PLA2G2A, PRKCB, PRKCD, PTGS2, PTH, RASGRP1, REL, RELB, RELN, RIPK1, ROCK2, S100A8, S100A9, SAA1, SELE, SIRT1, SLC11A1, SPP1, SRF, STAT3, TEK, TFRC, TGFB2, TGFB3, TIMP1, TIMP2, TINAGL1, TLR1, TLR2, TLR9, TNFAIP3, TNFAIP6, TNFRSF11A, TNFRSF13C, TNFSF13, TNIP1, TRAF1, TTR, VCAM1, VEGFA

Column: Table5.XLSX-附表3-Unnamed_55
Caption: Click here for additional data file
Genes (168): ADAM17, ALOX5, ANXA1, BDKRB1, BDKRB2, BGLAP, BLK, BMP6, BST1, BTK, BTNL2, C4A, C5, C5AR1, CALCA, CAT, CCL20, CCL5, CCR2, CCR5, CCR6, CD28, CD36, CD4, CD40, CD40LG, CD44, CD80, CD86, COL2A1, CR1, CSF1, CSF1R, CSF2, CSF3, CTSB, CTSG, CTSL, CTSS, CX3CL1, CX3CR1, CXCL1, CXCL12, CXCL2, CXCL5, CXCL6, CXCR3, CXCR4, DHODH, ELANE, ENO1, ESRRA, FAS, FASLG, FCGR2A, FCGR2B, FCGR3A, FCGR3B, FCRL3, FLG, FOXP3, GNAQ, GZMB, HFE, HLA-C, HLA-DMA, HLA-DMB, HLA-DOA, HLA-DPB1, HLA-DRA, HMGB1, HSPA5, HSPB1, ICAM1, IFNB1, IL11, IL12A, IL12B, IL13, IL15, IL17RA, IL18R1, IL19, IL1R1, IL1RAPL2, IL21, IL23A, IL23R, IL4, IL6R, IL6ST, IL7, INS, IRAK1, ITGA4, ITGAV, ITGB2, JAM3, JUN, KLRK1, LTBR, LTF, MAPK14, MAPK8, MEFV, MICB, MMP14, MMP2, MMP8, MMP9, MPO, MTHFR, NFKB1, NFKBIA, NLRP12, NLRP3, NOS2, NPSR1, NR4A2, OSM, PADI2, PDCD1, PIK3CD, PIK3CG, PLA2G1B, PNP, PPARA, PPP1CB, PPP1CC, PRKCB, PRKCD, PRTN3, PTGS2, PTH, RASGRP1, REL, RELB, RELN, ROCK2, S100A12, S100A9, S1PR1, SAA1, SERPINH1, SGPL1, SIRT1, SLC11A1, SPP1, SRF, STAT1, STAT3, TEK, TF, TFRC, TGFB2, TGFB3, TIMP1, TIMP2, TINAG, TLR2, TLR9, TNFAIP3, TNFRSF11A, TNFRSF11B, TNIP1, TSPO, TTR, VEGFA

Column: Table5.XLSX-附表3-Unnamed_56
Caption: Click here for additional data file
Genes (166): ABCG2, ALOX5, ANGPT1, ANXA1, APOH, ATIC, BACE1, BDKRB1, BDKRB2, BMP6, BST1, BTK, BTNL2, C5, C5AR1, CALCA, CARD8, CASP10, CCL20, CCL3, CCL5, CCR5, CCR6, CD28, CD36, CD4, CD40, CD40LG, CD44, CD79A, CD80, CD86, CDH11, CHI3L1, COL2A1, CR1, CSF1, CSF1R, CSF2, CTSG, CTSL, CTSS, CX3CL1, CX3CR1, CXCL1, CXCL10, CXCL12, CXCL5, CXCR3, CXCR4, CXCR5, DDX39B, DHFR, ELANE, ERAP1, FAS, FCGR2B, FCGR3B, FCRL3, FLT1, FOLR2, FOS, FOXP3, FRZB, GNAQ, GPI, GZMB, HFE, HLA-A, HLA-DMA, HLA-DMB, HLA-DPB1, HLA-DRB5, HMGB1, HP, HSPA5, HSPB1, HSPD1, HTRA1, ICAM1, IFNB1, IL11, IL12A, IL12B, IL13, IL16, IL17RA, IL18R1, IL1A, IL1R1, IL21, IL23A, IL23R, IL33, IL37, IL6R, IL6ST, IL7, INS, ITGAM, ITGB2, JAM3, JUN, KLRK1, LRRK2, LTB, LTF, MACIR, MAPK8, MEFV, MMP12, MMP13, MMP2, MMP7, MMP8, MMP9, MTHFR, NFKB1, NFKBIA, NLRP3, NOS2, NR4A2, P2RX7, PADI2, PDE4B, PIK3CD, PIK3CG, PLA2G2A, PNP, PPARA, PRKCB, PRKCD, PRTN3, PTGS2, PTH, RASGRP1, RELN, RIPK1, S100A12, S100A9, SAA1, SERPINH1, SFTPD, SLC11A1, SPP1, SRF, STAT1, STAT3, TEK, TF, TFRC, TGFB2, TGFB3, TIMP1, TIMP2, TLR2, TLR9, TNFAIP3, TNFAIP6, TNFRSF11A, TNFRSF11B, TNFSF13, TNIP1, TSPO, VCAM1, VEGFA

Column: Table5.XLSX-附表3-Unnamed_57
Caption: Click here for additional data file
Genes (161): ADAM17, AKR1B1, ALB, ANGPT1, ANXA1, APOH, BDKRB1, BMP6, BST1, BTK, BTNL2, C4A, C4B, C5, C5AR1, CAT, CCL3, CCL5, CCR1, CCR2, CCR5, CCR6, CD19, CD28, CD36, CD4, CD40, CD40LG, CD44, CD79A, CD80, CD86, CHI3L1, COL2A1, COMP, CR1, CR2, CSF1, CSF1R, CSF2, CSF3, CTSF, CTSS, CX3CL1, CX3CR1, CXCL1, CXCL10, CXCL12, CXCL2, CXCR3, CXCR4, CXCR5, ELANE, ERAP1, FASLG, FCGR2A, FCGR2B, FCRL3, FLT1, FRZB, GNAQ, GPI, HAPLN1, HFE, HLA-A, HLA-C, HLA-DRA, HMGB1, HMGCR, HSPD1, ICAM1, IL11, IL12A, IL12B, IL13, IL16, IL1A, IL1R1, IL21, IL23A, IL23R, IL33, IL4, IL6R, IL6ST, INS, IRAK1, ITGAL, ITGAM, ITGAV, ITGB2, JUN, LRRK2, LTBR, LTF, MAPK14, MBL2, MMP12, MMP13, MMP14, MMP2, MMP8, MMP9, MPO, MUC1, NLRP12, NLRP3, NOS2, NPSR1, NR3C1, NR4A2, P2RX7, PADI2, PDCD1, PDE4B, PIK3CD, PIK3CG, PPP1CB, PRKCB, PRKCD, PSMB9, PTGDR, PTGS2, PTH, RASGRP1, REL, RELB, RELN, RIPK1, S100A12, S100A9, SAA1, SELE, SELL, SERPINH1, SLC11A1, SPP1, SRF, STAT1, STAT3, TAT, TEK, TF, TFRC, TGFB2, TGFB3, TIMP1, TIMP2, TLR2, TLR9, TNFAIP3, TNFAIP6, TNFRSF11A, TNFRSF11B, TNFRSF13C, TNFSF13, TNFSF13B, TRAF1, TSPO, VDR, VEGFA

Column: Table5.XLSX-附表3-Unnamed_58
Caption: Click here for additional data file
Genes (162): ADAM17, ADORA3, ALB, ALOX5, ANXA1, APOH, BDKRB1, BGLAP, BLK, BST1, BTK, C5, C5AR1, CARD8, CASP1, CCL3, CCL5, CCN6, CCR2, CD36, CD4, CD40, CD40LG, CD44, CD69, CD79A, CD80, CD86, COL2A1, COMP, CR1, CR2, CSF1, CSF2, CTSB, CX3CL1, CX3CR1, CXCL10, CXCL12, CXCL5, CXCR3, DDX39B, ELANE, FASLG, FCGR2B, FCGR3A, FCGR3B, FCRL3, FLG, FLT1, FOLR2, FOS, FOXP3, FRZB, GNAQ, GPI, HFE, HLA-C, HLA-DMB, HLA-DPB1, HLA-DRA, HMGB1, HMGCR, HP, HSPA5, HSPB1, HSPD1, ICAM1, IFNB1, IL12A, IL12B, IL13, IL18BP, IL19, IL21, IL23A, IL23R, IL33, IL4, IL6R, IL6ST, IL7, IRAK1, ITGA4, ITGAM, ITGAV, ITGB2, JUN, LRRK2, LTB, LTF, MACIR, MAFB, MAP3K8, MAPK14, MBL2, MEFV, MMP12, MMP2, MMP7, MMP8, MMP9, MPO, MTHFR, NFKBIA, NLRP12, NLRP3, NR3C1, NR4A2, OSM, P2RX7, PADI2, PDCD1, PDE4D, PIK3CG, PLA2G1B, PPP1CC, PRKCD, PRTN3, PSMB9, PTGDR, PTGS2, RASGRP1, REL, RELN, RIPK1, S100A12, S100A8, S100A9, S1PR1, SAA1, SELE, SELL, SERPINH1, SFTPD, SH2D1A, SIRT1, SLC11A1, SLC6A14, SPP1, SRF, STAT1, STAT3, SYVN1, TEK, TF, TFRC, TGFB2, TGFB3, TIMP1, TIMP2, TLR2, TLR9, TNFAIP3, TNFRSF11B, TSPO, TTR, VCAM1, VDR, VEGFA, WAS, XDH

Column: Table5.XLSX-附表3-Unnamed_59
Caption: Click here for additional data file
Genes (168): ADAM17, ALOX5, ANGPT1, ANXA1, ANXA5, BDKRB2, BLK, BMP6, BTK, BTNL2, C5, C5AR1, CALCA, CAT, CCL20, CCL3, CCL5, CCR1, CCR2, CCR5, CCR6, CCRL2, CD19, CD28, CD36, CD4, CD40, CD40LG, CD44, CD69, CD79A, CD80, CD86, CELA1, CHI3L1, CLEC16A, COL2A1, CR1, CR2, CSF1, CSF1R, CSF2, CTSG, CTSL, CTSS, CX3CL1, CX3CR1, CXCL10, CXCL12, CXCL6, CXCR3, CXCR4, DDX39B, ELANE, ENO1, ERAP1, FBN1, FCGR3A, FCGR3B, FCRL3, FLT1, FOS, FOXP3, G6PD, GPI, HFE, HLA-A, HLA-C, HLA-DMB, HLA-DPB1, HLA-DRA, HMGB1, HP, HSPD1, HTRA1, ICAM1, IFNB1, IL11, IL12B, IL13, IL16, IL1R1, IL21, IL22, IL22RA1, IL23A, IL6R, IL6ST, IL7, INS, IRAK1, ITGA4, ITGAL, ITGAV, ITGB2, JAM3, JUN, LRRK2, LTF, MACIR, MAEL, MAP3K8, MAPK14, MAPK8, MBL2, MEFV, MMP12, MMP13, MMP14, MMP2, MMP8, MMP9, MUC1, NFKB1, NLRP12, NLRP3, NOS2, NR3C1, NR4A2, OSM, P2RX7, PADI2, PDE4B, PIK3CD, PLA2G1B, PNP, PPARA, PRKCB, PRKCD, PRTN3, PTGDR, PTGS2, RASGRP1, REL, RELN, RIPK1, S100A12, S100A9, SAA1, SELE, SERPINH1, SIRT1, SLC11A1, SLC36A2, SRF, STAT1, STAT3, TAP2, TF, TFRC, TGFB2, TGFB3, TIMP1, TLR1, TLR2, TLR9, TNFAIP3, TNFRSF11A, TNFRSF11B, TNFSF13, TNFSF13B, TNIP1, TRAF1, TTR, VCAM1, VDR, VEGFA, XDH

Column: Table5.XLSX-附表3-Unnamed_60
Caption: Click here for additional data file
Genes (169): ADAM17, ALOX5, ANGPT1, ANKH, ANXA1, ANXA5, APOH, BDKRB2, BLK, BMP6, BST1, BTLA, C4B, C5, C5AR1, CALCA, CASP1, CAT, CCL20, CCL5, CCN6, CCR2, CCR5, CCR6, CCRL2, CD28, CD36, CD4, CD40, CD40LG, CD44, CD69, CD79A, CD80, CD86, CELA1, CHI3L1, COL2A1, CR2, CSF1, CSF1R, CSF2, CSF3, CTSK, CTSL, CTSS, CX3CL1, CX3CR1, CXCL10, CXCL12, CXCL6, CXCR3, CXCR4, DDX39B, ELANE, ENO1, FASLG, FBN1, FCGR2B, FCGR3A, FCRL3, FOLR2, FOXP3, FSTL1, G6PD, GPI, HFE, HLA-DOA, HLA-DPB1, HLA-DRA, HMGB1, HSPB1, ICAM1, ICOS, IFNB1, IL11, IL12A, IL12B, IL13, IL19, IL1R1, IL21, IL23A, IL23R, IL33, IL37, IL6R, IL6ST, IL7, INS, ITGA4, ITGAV, ITGB2, JAM3, JUN, KLRK1, LRRK2, LTF, MAFB, MAP3K8, MAPK14, MAPK8, MCL1, MMP12, MMP13, MMP2, MMP8, MMP9, MPO, MTHFR, MVK, NFKB1, NFKBIA, NLRP3, NOS2, NPSR1, NR4A2, OPRD1, P2RX7, PADI2, PIK3CD, PIK3CG, PLA2G1B, PLB1, PNP, PPARA, PPP1CB, PRKCB, PRTN3, PSMB9, PTGDR, PTGS2, PTH, REL, RELN, RIPK1, S100A12, S100A8, S100A9, S1PR1, SAA1, SELE, SERPINH1, SFTPD, SIGLEC1, SIRT1, SLC11A1, SPP1, SRF, STAT1, SYVN1, TF, TFRC, TGFB2, TGFB3, TIMP1, TLR2, TLR9, TNFAIP3, TNFAIP6, TNFRSF11A, TNFRSF11B, TNFSF13, TNFSF13B, TNIP1, TSPO, VCAM1, VDR, XDH

Column: Table5.XLSX-附表3-Unnamed_61
Caption: Click here for additional data file
Genes (167): ABCG2, ADAM17, ADORA3, AKR1B1, ALB, ALOX5, ANGPT1, ANKH, ANXA1, APOH, BGLAP, BMP6, BST1, BTK, BTLA, BTNL2, C5, C5AR1, CASP10, CAT, CCL3, CCL5, CCN6, CCR1, CCR2, CCR5, CCR6, CCRL2, CD28, CD36, CD4, CD40, CD40LG, CD44, CD79A, CD80, CD86, CHI3L1, CLEC16A, COL2A1, COMP, CR1, CSF1, CSF1R, CSF2, CSF3, CTSB, CTSK, CX3CL1, CX3CR1, CXCL1, CXCL10, CXCL12, CXCL2, CXCL6, CXCR3, CXCR4, ELANE, ENO1, ERAP1, ESRRA, FCGR2A, FCGR2B, FCGR3A, FCRL3, FLG, FLT1, FOXP3, FSTL1, GPI, HLA-A, HLA-DMB, HLA-DPB1, HMGB1, HSPB1, HSPD1, HTRA1, ICAM1, IFNB1, IL11, IL12A, IL12B, IL13, IL19, IL1RAPL2, IL21, IL23A, IL23R, IL32, IL6ST, IL7, INS, IRAK1, ITGA4, ITGAL, ITGAM, ITGAV, ITGB2, JUN, LTBR, LTF, MAFB, MAPK14, MAPK8, MBL2, MMP12, MMP13, MMP14, MMP8, MMP9, MPO, MTHFR, MVK, NFKB1, NFKBIA, NLRP3, NR3C1, OSM, PADI2, PIK3CD, PIK3CG, PLA2G1B, PLA2G2A, PNP, PPARA, PRKCB, PRKCD, PTGDR, PTGS2, PTH, REL, RELN, RIPK1, ROCK2, S100A12, S100A8, S100A9, S1PR1, SAA1, SELL, SERPINH1, SFTPD, SIRT1, SLC11A1, SPP1, SRF, STAT1, STAT3, STEAP4, TAP2, TEK, TF, TGFB2, TGFB3, TIMP2, TLR9, TNFAIP3, TNFRSF11A, TNFRSF13C, TNFSF13B, TNIP1, TRAF1, TSPO, TTR, VCAM1, VEGFA, XDH

Column: Table5.XLSX-附表3-Unnamed_62
Caption: Click here for additional data file
Genes (163): ADAM17, ALB, ANGPT1, ANXA1, BDKRB1, BGLAP, BLK, BST1, BTK, BTLA, BTNL2, C4B, C5, CALCA, CASP1, CAT, CCL20, CCL3, CCL5, CCN6, CCR1, CCR2, CCR5, CD19, CD28, CD36, CD4, CD40, CD44, CD80, CD86, CELA1, COL2A1, COMP, CR1, CSF1, CSF1R, CSF2, CSF3, CTSB, CTSS, CX3CL1, CX3CR1, CXCL1, CXCL10, CXCL12, CXCL2, CXCL6, CXCR5, DDX39B, ELANE, ENO1, FASLG, FCGR2B, FCGR3B, FCRL3, FLT1, FOLR2, FRZB, FSTL1, GNAQ, GPI, GZMB, HLA-A, HLA-DOA, HLA-DPB1, HLA-DRA, HMGB1, HMGCR, HP, HSPD1, ICAM1, IFNB1, IL11, IL12A, IL12B, IL13, IL19, IL1R2, IL1RAPL2, IL21, IL23A, IL6R, IL6ST, IL7, INS, ITGAM, ITGAV, ITGB2, JAM3, JUN, KLRK1, LRRK2, LTF, MACIR, MAFB, MAPK14, MMP12, MMP13, MMP14, MMP2, MMP8, MMP9, MTHFR, NFKB1, NLRP12, NLRP3, NOS2, NR3C1, OPRD1, OSM, PADI2, PDCD1, PDE4B, PIK3CD, PIK3CG, PLA2G1B, PLA2G2A, PNP, PPARA, PPP1CC, PRKCB, PRTN3, PTH, RASGRP1, REL, RELB, RELN, RIPK1, ROCK2, S100A8, S100A9, S1PR1, SAA1, SELE, SFTPD, SIRT1, SLC11A1, SRF, STAT1, STAT3, STEAP4, SYVN1, TF, TFRC, TGFB2, TGFB3, TIMP1, TLR1, TLR2, TLR9, TNFAIP3, TNFRSF11A, TNFRSF13C, TNFSF12, TNFSF13, TNFSF13B, TRAF1, TSPO, TTR, VCAM1, VEGFA, WAS
